Paper: PMC11436862 (part 2 of 2)
Gene lists read by software from the paper's tables and supplementary files (Rummagene). Names were converted to human gene symbols, whatever the organism studied; row order is not kept.

Column: 41598_2024_73361_MOESM5_ESM.xlsx-Sheet_1-Unnamed_30
Genes (15): PRSS1, MAGEC1, ZIC5, NKX2-5, PRAME, MAGEA1, MAGEA6, MAGEC2, ZIC2, NKX2-2, MAGEA3, MAGEA11, KISS1R, PDIA2, HOXC13

Column: 41598_2024_73361_MOESM6_ESM.xlsx-Sheet1-Supplementary_Table_2_legend_Differential_genes_of_multiple_tumors_in_TCGA_database_LogFC_2_7_P_0_05
Genes (1629): H4C3, GTSF1L, C1QTNF7, CDCA5, CACNG5, NECAB1, TPM1, MEIS3, NPAS4, SLC38A8, FGF2, RNFT2, TREML2, PAFAH1B3, AVPR1B, SPDEF, DACT3, CBX2, SAGE1, CCDC80, TAAR1, RHEX, INSM1, ADCYAP1, STC2, H2AC4, CCN1, SHISAL1, HP, SMIM45, TERT, SST, IRS4, H2BC3, RAC3, NICOL1, KRT8, LMNB1, KRTAP1-3, SOX21, PRKG1, FGFBP1, SLC24A3, NKX2-1, BPIFB1, CALN1, CLDN19, CHIT1, IL13RA2, H2BW2, FABP9, CHAT, RSPO3, DES, ABCA12, TPSG1, AKT3, ADGRD1, MUC21, FLNC, NDN, KRT71, MYOD1, KRT33B, KRT83, LTB, ARL14, HOXD13, KIF18B, VAT1L, CLCA2, LHX5, CDKN2A, TFAP2A, SLCO1A2, FOXH1, C8orf88, BARX1, ALPK2, LRRC52, ARHGEF39, MSX1, PAX4, CCNA2, ADAM18, KRT27, AMBP, C19orf85, IDO1, H1-4, TEX15, SLC5A12, FAM180A, PRR36, EFNA2, CLDN2, EMCN, MYBL2, PHLDA2, ADRA1A, PCSK1, MKI67, GPR88, LGI3, FAM111B, FCRL2, LARGE2, ORM1, SMIM24, TAC3, TUB, NBPF6, HJURP, SYT13, FBXO32, MMP1, EPYC, KCNB1, H3C7, TUBB3, STAB2, TBATA, JCAD, CRISPLD2, CDKN3, KRT84, KLC3, SBK1, FLRT2, PAK3, CT45A10, PYY, MAGEA12, ZFPM2, NXPH4, ACTG2, SPP1, HSD17B2, SFN, CCL23, ST8SIA2, SP5, AQP1, SCGB1D4, CPED1, ATP6V1G3, SMIM32, CKAP2L, SERTM2, GFRA4, HES6, LAMA1, ASPN, MS4A2, H2BC17, PRLH, AMELX, TNS1, PEG3, BNC2, DLX6, CMKLR2, ACTL8, SLC35D3, PRELP, ISX, LY6K, SCGB2A1, NMU, ECM2, RPRM, CLCA4, FGF8, LMO1, FOLR3, RAET1L, SPRR2D, CXCL13, VAV3, ANGPTL1, FOXI3, GLYATL2, GAL, ARSF, GPR158, COL4A6, AQP6, SRL, ZIC3, SMIM31, FRG2, E2F2, MMP12, KIAA1549L, H3C2, AUNIP, ADRA1D, CCL14, AKR1B15, GEM, STRIP2, DMBX1, PAX6, CD22, OR1F1, LOC102724197, SACK1C, UBE2C, TKTL1, GBX2, PLA2G3, SNCA, POU3F3, CCDC85A, AOC1, CA6, DISP3, SHH, AQP10, UGT2B4, GLP1R, KRT31, MAB21L3, KRTAP3-3, ZFP42, FGF19, TTC6, TACR2, SPDYC, ERVV-1, GHR, RECQL4, TFAP2B, KCNG3, TCEAL7, MESP2, CORO2B, ABCG2, FOXM1, CNRIP1, KCNS1, REG4, DPP6, CACNA1S, DMRTA2, FXYD1, KRT76, NEXN, SACK1D, GUCA2B, KIF1A, RAX, MMP9, CDT1, LYVE1, MYEOV, SYT5, CXCL14, MYBPHL, FAM180B, MYOZ2, CPEB1, DLGAP5, ANGPTL5, MUC5AC, ARSH, NT5C1A, PDZD4, TIPE3, GFY, CNGA2, PDCL2, IVL, DGCR6, ATP6V0A4, IRX4, AQP5, ARHGDIG, CKS2, ZNF366, TLX3, NCAPG, RHOV, MRGPRF, CMYA5, SCEL, TRIM49, LCN2, PAGE1, MAGEC2, KLK14, ULBP1, C1QL4, GABRA3, ELOVL3, DIXDC1, MAL, AMTN, CKMT1B, PRAME, MAS1, FLNA, SIM1, NDST4, CGB2, RIPOR2, NFE2, IL36B, PLSCR4, ZNF835, OR2I1, CAVIN1, DEPDC1B, B3GNT4, PI15, RASL12, S100A7, METTL21C, TSPAN18, TMEM229A, ERCC6L, SLC2A4, CCL18, FAM3D, SLC5A1, GPR87, FAXDC2, PLK5, S100A9, NKX2-5, KCNA4, H2AC20, SULT2B1, TCHHL1, CCNB1, CSN2, C7, NCMAP, TRPM2, CKMT1A, MAGEA9B, MYH11, SLURP1, B3GNT3, HMMR, SEPTIN3, LIPK, PLA2G4F, GINS2, PKP1, MGARP, VSIG8, CBLC, TNXB, HOXC12, CILP, CACNA1H, VSIG1, MFAP5, OSR2, SLC1A7, DPPA2, DDC, NECTIN4, BLM, DHRS2, CHRDL1, MT1H, IRX5, RAB26, KRT6A, KLK12, CST4, HAND1, DKK4, TNNI3, TNFSF11, BAIAP2L2, NUP210, FAM163B, H2BC10, ANKRD62, DQX1, ASF1B, MUC5B, CYBRD1, JAM2, IDO2, DPEP1, MT1G, MSMB, IQGAP3, SYNPO2, OASL, KNL1, RTKN2, SCRG1, ADGRV1, TSPAN2, PI16, F12, OTOS, ABCC9, CALCB, ATP8B4, SPC25, NRK, VIL1, PHYHIP, ACKR1, MCCD1, FBXL22, NUF2, CDC25C, SORBS1, EMILIN1, ADCY2, ABI3BP, TBX20, ST6GALNAC1, KISS1R, EREG, MT3, DLX5, TMOD2, DGKK, PDE2A, ZWINT, PAX9, TAGLN, KCNQ2, FABP7, GP5, ITM2A, DACH2, GLP2R, PTGFR, CT45A5, KIF4A, VAX2, CLEC4M, POU6F2, SMPDL3B, INA, POTEH, DPP10, GLDC, RAD54L, ADRB3, RAB23, KRT78, SLC14A2, CRYGD, PSCA, SOX11, ALPI, CBX7, TACC1, OVOL1, CRABP1, CST2, KCNA1, PLN, CYP1B1, OGN, FGF10, KRTAP4-1, GJB5, ONECUT2, ERVMER34-1, BOLA2B, PID1, FOXN4, ZNF716, VGF, HAPLN1, E2F7, TRIM15, LDB3, CLPSL1, XDH, RBFOX3, CFL2, PWWP3B, IBSP, KLHL33, NEURL3, ASPM, CHIA, PRR11, ERVV-2, CDK15, RAD51AP1, SPINK4, CCL20, MSRB3, HROB, CALML3, KLF17, EBF2, KY, CHGA, MMP11, H2BC14, CPA3, H2AC17, CYP2C9, CA2, ADCY8, AQP12B, TMPRSS11E, CXCL5, CNN1, SHISA9, VIT, NRTN, DMBT1, LMOD1, CDCA2, MYOCD, SPEG, ASB2, CTSG, JPH2, APELA, SERPINB13, H4C4, FOXA3, LRTM2, CBLN4, EME1, PTGIS, MST1R, CDK1, PIF1, GRM8, NEK2, IGF2BP1, MND1, PAGE2, MMP13, FGF16, COL14A1, MAGEA1, SLC18A3, GPX2, ZNF679, DLX3, TMEM200B, MELK, SLCO6A1, KRTAP3-1, SNAP25, AGMAT, RUNX1T1, OR2J2, CRYBA4, ZNF208, SKA3, PI3, NR2E1, LGI2, SLC35F1, ACP7, NCCRP1, PADI1, SCARA5, MESP1, H3C10, OTX1, MAGEA11, TNNC1, EGR1, GINS1, BDNF, ATP4A, EDIL3, FSTL4, GNA14, EN1, KRT15, PLPP4, MNX1, FUT5, NBPF4, LBX2, CEACAM7, KIAA1210, UTS2R, KIF4B, SDC1, CENPU, TBX10, H3C12, F10, CYP2C18, SIGLEC15, HSPB7, EPHA5, FOS, KRT38, FAM110D, PTK6, NKX6-1, TCEAL6, SMR3B, BIRC7, SBSN, UPK1A, CALCA, CYP11A1, OPCML, PGM5, GRIN1, ARHGAP11A, C1QTNF2, HOXC11, IL17C, KRT81, SOX14, ADAMTS5, IGLON5, DIPK2B, TICRR, KLF2, SLITRK3, NEUROG2, KRT33A, CACNA1C, PDK4, KCNJ15, OTOP1, SOX3, MUC7, PCLAF, CAMK2A, HMCN2, BECN2, TCF23, ITIH6, C2CD4A, CDH15, ZNF280A, FOXG1, SSTR3, HMX3, DEFB1, TAS1R1, ARHGAP40, OR1N1, AVPR1A, TXLNB, CCNB2, RERGL, KANK2, SYNM, LCN1, NRSN1, HASPIN, RTBDN, UCN2, TINAG, TGM5, AMH, PON3, SIX3, ORC6, EPHA8, SLC16A7, MYOM1, PAGE2B, H3C8, BPIFA1, CAMP, NEUROG3, IL36G, ZCCHC24, SLC9A2, NOTUM, H4C5, FOXP2, FANCA, PYCR1, ABCA6, AGTR1, FGF7, KCNE4, LRP4, FOXB1, FBN2, C11orf96, KLHDC8A, PURG, LHX3, LTF, PNPLA5, CYP26A1, ATP1B2, NRG3, KIFC1, CRYGC, COL11A1, CFHR4, KCNC2, ADAM2, MYLK, C3orf70, DSG3, DIAPH3, CRYGB, NKX2-8, LDB2, CLMP, PLIN4, WFDC12, ADGRG4, GJC1, UBE2T, POLQ, PLK1, TPX2, BUB1, PCSK9, SELP, ABCC3, GAST, ABTB3, E2F8, KIF23, C1orf141, CARD18, CACNA2D1, TRPC7, SHE, SEMG2, ONECUT1, MYADML2, HLF, PRLHR, CDC20, LINGO2, TSHB, SERINC2, PDYN, H3C3, OR2B6, CRISP3, DEPDC1, PLA2G4D, MMP10, PABPC5, SP8, HTR2C, H2BC13, ACTA2, ANKRD34B, OLIG3, SPINK8, WNT7A, SHCBP1, KRT77, REM1, OR5AU1, SNTG2, CSDC2, C5orf46, PF4V1, NETO2, EEF1A2, RIPPLY3, UGT2B17, GINS4, LCN6, MIOX, RDM1, H3C11, RADX, PDIA2, HAS1, ZIC2, CASQ2, FEZF1, CHRNA4, ENPEP, CLPSL2, HTR2A, PRDM13, KRT23, NAP1L3, VGLL3, IGFL1, PCDHGA2, ESCO2, HBQ1, ANLN, HAND2, OSTN, CCDC185, NAP1L2, ABRA, CAMKV, SCN4B, CYP2D6, ACKR4, TMPRSS11D, SPRR2A, TSHZ3, FSHR, LAMA2, MTFP1, GALP, GRM7, ANTXR2, TFF3, NKX1-2, CGB5, PRAC2, CCBE1, SERPINA11, EFNA3, CCL26, ZBTB16, CENPM, PRG4, TFDP3, POU4F1, RHBG, SPC24, TLX2, ALDH1A2, EPCIP, BIRC5, KIF2C, KCND3, JPT1, KCNMB1, NPY5R, PNMA5, GNG13, KRT6B, MROH2A, TRIM49C, S100A7A, LONRF2, OR2L13, KRT28, CGB3, ARHGAP6, RSPO1, ANKRD1, DKK1, KCNMA1, RERG, TMEM210, FCRL4, HTR3A, AKR1B10, SGO1, PYGM, CACNA1I, HMX2, SLC7A10, SLC8A2, MAG, PSORS1C2, GRIN2A, DTL, PRR9, NKD2, HOXB9, CENPF, CA9, CRACR2B, PASD1, CTCFL, ANKS4B, NKAIN4, INMT, SCGB3A2, KLF9, LIFR, SIM2, MAGEA10, P2RY12, EDNRA, TLX1, CDC25A, SIGLEC12, FOXI2, OVGP1, LTBP4, NKX2-2, NEGR1, TMPRSS4, LHX2, GALR2, DDR2, CCL21, LMAN1L, SFTA2, F2, EDAR, SRPX, H2AC12, SPAG5, CNFN, PBK, RPTN, CCDC81, KRTAP2-3, MYH2, SLC30A2, SLC12A3, GPR12, GP2, TGFBR3, TNFRSF18, SGCZ, NAV3, SLC9A4, APOBEC1, SPINK1, STXBP5L, RAMP1, CASP14, CSPG5, CLVS2, H1-5, CLDN11, GIMAP6, BPIFB2, DCN, DNMT3B, CHRDL2, APOBEC3B, FAM9B, IRAG1, NKX6-2, H2AC13, APOA5, SYTL4, IL22RA2, RUMY3, OLFM4, MMRN1, SGCA, H3C1, SELE, ANKRD29, ADH7, CXCL12, PGLYRP3, XRCC2, NR4A3, NR0B2, FOSB, SPINK5, OMD, CGA, TPM2, NCAM1, SRMS, ECT2, CTNNA3, GALR3, PCDHGA3, PACSIN1, PCSK2, STON1, LCN15, CT45A1, CDC6, NKAPL, MAGEC1, TRPC1, NTSR1, VPREB1, SKA1, NPW, LTK, DCAF12L2, LHCGR, ZNF676, LAD1, SYNC, SFTPB, RDH10, SHD, NKAIN1, GDF5, RHCG, TRPC4, FHL5, BRS3, OTX2, GAGE2A, SPRR1B, GREP1, PRR20G, GPM6A, TMEM114, LGI4, SOHLH1, MOGAT1, CLSTN2, DEFA5, ARHGAP20, PLCXD3, GPRASP2, UGT3A2, DLX1, RYR3, SCGB3A1, ANKRD63, SHISAL2B, KRT16, ADH1B, SLC2A2, MYCN, SAPCD2, HOXB8, HSPB6, AURKA, GRIN2D, STMN2, TEX19, ZCCHC12, GRHL3, SOX10, HOXC13, TRPM8, SERPINB3, SPRR1A, STON1-GTF2A1L, SYNE3, GRIA3, CCN5, ITPRID1, PRSS2, H2AC14, CA3, GTSE1, KRT20, ETNPPL, MAGEB2, GGTLC1, GATA6, H2BC8, PRSS1, ULBP2, SCNN1B, CCL16, WIF1, RGS2, C2orf72, SUPT20HL1, MAMDC2, TMEM132C, ODAM, RAB9B, FGF3, IGFBP6, BNIP5, TNS4, CRYBA2, CHRNA1, IGF2BP3, TROAP, NLGN3, PLP1, CYP2B6, KIF18A, RLBP1, RNF183, SCGB1A1, PLA2G2A, SLC10A4, ORC1, NXPH1, AOX1, CLDN14, RNASEH2A, BMP5, TGFB1I1, SLC22A3, STIL, CLEC18B, SHISA8, PRUNE2, EEF1AKMT4, EPS8L3, OLIG1, CALB1, INHBE, LBP, SUPT20HL2, LIN28A, CT83, CAVIN2, PPP1R12B, CDC20B, ADM2, FIBCD1, MCHR1, CRCT1, SOCS2, HMX1, MAGEA3, BHLHA15, LEFTY2, CIT, NEIL3, LCN9, GLYATL3, ABCC12, HRH3, OLFML1, XAGE2, HSPB8, LRRTM1, ABCA10, IFITM5, COL26A1, ADAMDEC1, GJB2, TMEM132A, ISG15, CPN1, NWD2, MAGEA6, STEAP4, KIF14, PDX1, ITGA11, RRM2, COX7B2, ENPP6, E2F1, RIC3, MUC2, GSTA1, KIF15, PDZRN4, H2AC16, SCN7A, ADAMTSL5, CMTM5, LRRC2, OLFML2A, CDH13, HTR6, VIP, ABCD2, ACKR5, GNGT1, OTC, GPIHBP1, C19orf84, LBX1, BMERB1, UGT1A1, MAFA, DEFB126, RTL3, FSD1, H2BW1, TRIM61, NXPH3, VAX1, DAW1, SPARCL1, H2AC8, TMPRSS13, CACNB2, LIN28B, VEGFD, LGSN, KISS1, LIPG, ALPL, SERPINB5, BEX5, SCNN1G, PRSS56, KRT74, ITPR1, NEUROG1, PKMYT1, MT4, CRHBP, NMUR2, FOXL2NB, CILP2, MYCT1, DIRAS1, SYNE1, UGT3A1, MYL9, FRMD6, EFEMP1, KRT3, TEX55, GALNT15, CLRN3, DUOXA2, MYZAP, ELF5, FXYD4, TTK, OTOG, CPLX2, JPH4, ADGRA1, KANK4, RECK, GSC, NGF, PAGE4, TCN1, GNG7, EDN3, CRH, KLHL38, INSL4, CCNE1, ITGB1BP2, CSRP1, CD300LG, KCNN1, ZIC1, PRDM8, TRIM43B, DEFA6, PLEKHD1, FABP1, MUCL1, OPRK1, SERTM1, TGM7, ITGA8, S100A2, RXFP4, IGSF23, RXFP2, UHRF1, TMEFF1, HGD, FOXF2, SCGB1D2, SCGB1D1, SYT8, PDE8B, WT1, PRND, PITX1, MYOCOS, TRIM10, OBP2B, MEF2C, SERPINA1, HSD17B6, PMP2, NKX6-3, UPK1B, KNDC1, CENPVL3, C6, JAM3, MYH1, ZYG11A, GUCY1A2, CCDC150, WIPF3, CLDN17, SCX, ST8SIA3, FIBIN, CENPE, KCTD12, CDH18, KLRG2, COL17A1, IL11, FUT3, SAMD4A, DEFB4A, ABCA8, ONECUT3, SRARP, AMHR2, KPNA2, LRRN4CL, PRSS8, ANPEP, LRRC31, PPP1R3C, UPK2, LEPR, DLX4, KCNK9, DSG1, GPR15LG, FOXI1, CITED2, FGF18, PODN, TMEM255A, ORM2, KCNJ13, TIMP3, ZIC5, SLC39A5, SPTSSB, ITGA7, MYBPC2, TTYH1, TRDN, ERMN, BEST3, EXO1, IL36RN, KRT79, MFAP4, MYH7, BSX, PHYHIPL, JSRP1, CDX2, EZH2, C6orf15, DIO3, DYNAP, OPRPN, FGF20, MEX3A, MS4A15, ALPP, CMA1, BCHE, TEDC2, TBX15, H2BC9, TNF, PLA2G5, NLRP7, AQP12A, DYNLT5, SALL4, SERPINB11, OIP5, CDCA8, H4C11, ZNF695, LRP2, TMEM213, S100P, RUMY2, HSD17B13, IYD, PDE1C, PLCL1, SLC16A11, CCR8, CRYBG2, KIF11, BTBD17, SLC25A48, DLL3, COL2A1, MASP1, CDON, TFR2, CPA4, ISL2, ESPL1, GFRA3, UBE2U, EN2, CALML5, H2AC21, ABCA9, PODXL2, DMRT1, KIF20A, SPHKAP, ASPA, MAB21L4, KCNS2, SLC22A31, MEOX2, CDK5R2, F8, SPINK7, ZNF728, VSTM4, TOP2A, CTSV, HAVCR1, BUB1B, PRSS3, HORMAD1, ANXA13, KLHL4, CALD1, CAPN13, GAB4, GJB6, GCSAML, SYT1, SYT15, PENK, SMR3A, EDNRB, FOXL2, MAGEA4, APOD, TMEM72, DSG4, GJB4, PTTG1, KCNMB2, CENPA, RNASE10, SPRR2G, MCM10, KRT75, PROKR2, DPYSL5, AMBN, KRT17, HSPB3, GFRA1, C14orf180, GAS1, LGALS7B, SEL1L2, NLRP2, HBD, FOXE1, OR2L3, MAGEA9, MMP3, GCGR, CNGB3, TK1, SERPINB2, RUMY4, AMER2, DMD, RGR, GSTM5, FILIP1L, GDF15, H4C1, SPRR3, ATP6V0D2, SPINK6, ROS1, ALDH3B2, PIMREG, CST1, ZIC4, FBP2, LY6D, WDR62, FOXA1, TYRP1, ERN2, FOXE3, GPR83, PADI3, SAXO5, FGF21, TFF1, GSDMC, LCN10, PTGER3, EXTL1, S100A8, MC4R, ZAR1, ADGRB3, HOXB13, DUSP1, MMP8, GRIN2B, TRIM43, CLIP3, B4GALNT2, LHFPL7, SIX1, PTPRN2, PIGR, RIMKLA, GGH, GAD1, SPAG6, KRT222, C12orf56, ERFE, FRMD7, ART4, TMPRSS15, RNF223, SLC6A14, ZEB1, ATP12A, ATOH1, PITX2, ANKRD40CL, CDC45, SLC7A5, ANKRD22, NR4A1, ATOH8, KBTBD13, ARHGEF25, KLHL1, LEFTY1, CEP55, SLC14A1, PRC1, CLEC3B, PROC, H2BC7, GIMAP8, HMGA2, MGP, IGFBP5, MPC1L, NR5A1, DUSP9, PTCHD1, MAOB, IL19, SLC25A10, CLSPN, MCIDAS, GPRASP1, KRT5, APOLD1, ATP6V1C2, TACC3, SLC13A2, IFI6, FHL1, PLAC9, H1-3, SCN2B, KRTAP11-1, OR7E24, CEACAM5, CEACAM6, SMOC2, MMP28, LRRC26, SSPN, TFCP2L1, KRTAP4-7, MTFR2, H3Y1, NEFM, FGF4, BRIP1, DUSP26, DPT, PTH2R, CTSE, CDCA3, AURKB, NCAPH, AOC3, SCGB2A2, IMPG2, LY6L, WFDC2, SNCB, UGT1A6, SLCO1B3, ZNF750, SEZ6L, PPM1K, WSCD2, MEDAG, KCTD8, LIMS2, CHEK1, NQO1, NYAP2, CAV1, NFASC, CSAG1, GRB14, POC1A, PRAMEF12, NOG, OR5K2, LDLRAD2, IGSF9B, CENPK, TCF21, ABLIM3, CD8B2, AQP2, PDE7B, PCSK1N, NTRK3, LIX1, TMEM89, MAS1L, HCN2, S100G, SLC15A1, H4C2, PDLIM3, ASCL2, CRISP2, KRT6C, CLDN6, COL9A1, TAL1, APBA2, VWC2, RAD51, LGALS7, DLX2, HMGCS2, DGKB, ALPG

Column: 41598_2024_73361_MOESM6_ESM.xlsx-Sheet1-Unnamed_2
Genes (301): DEFB125, CTAG2, IL36RN, SLPI, MUC21, PATE1, SLC34A2, PRSS1, TUBB4A, OR51G2, DLX1, DMRT2, WFDC8, PATE3, PTGS2, KLHL14, PADI3, SLC26A3, KCNJ13, SPZ1, AMH, TAS2R38, PTGES, ATP6V1G3, RASAL1, UNC5A, C8B, KIRREL3, MSLN, KISS1R, SERPINA5, LCN1, OR51S1, ATP1A4, HS3ST5, AQP2, MRO, SPINK1, VAX1, PNMT, RASL10B, ABCG2, POTEB3, CCDC198, ADGRD2, SEMG2, ATP13A4, DEFA6, LCE1C, OOSP2, MAGEC1, ANXA13, HOXC6, NKX2-5, IL20, SMIM21, EDDM3A, GLYATL3, SCGB1D4, LCN8, BARHL2, COX7B2, PIP, FOXB2, LYZL1, CYP4F8, HAO1, ROS1, NKX6-1, CRISP1, ELSPBP1, NETO1, SLCO1A2, CRYBA4, GPR15LG, TFF3, NPFFR2, PIK3C2G, EMX2, FEZF2, HMX1, WFDC9, PAX1, TEX13D, DUOXA2, ARHGDIG, CA2, CPN1, MAGEC2, SLCO4C1, PLCZ1, AKR1B1, EPHA8, APOA2, OTP, LCN15, SMR3A, DEFB112, NR2E1, TMEM171, SHISA8, EFNA2, MUC6, LHX1, LY6D, DLX2, KCNH5, PAX8, FOXG1, NKX2-3, ANO1, SPINK2, NEFM, TSPAN19, SCGB2A2, DEFB129, OR5B2, FAM163B, DEFB131A, HOXC13, AHSG, SLC22A10, MAGEA3, HSPA6, KRTAP20-4, PDX1, OR52R1, LMX1B, MAGEA6, HOXC12, PON3, MGAM, OR51F1, GPX6, ANKRD66, ACTC1, SLC9A4, LPL, CHRM2, GPR149, GRXCR1, CDX4, OPRPN, ZNF560, ERVH48-1, PRAME, OR51C1, MAGEA11, SFRP5, FEZF1, TMEM114, HOXB6, TFAP2B, ATP10B, OR5AU1, SRARP, A1CF, SIM1, HNF1A, RPRML, TMEM238L, PDK4, STAC2, APOH, KRTAP4-3, DCAF12L1, SLC2A9, KCNJ1, FOXN4, ZIC5, ANKRD34B, TMEM213, PAX2, HRG, DEFB134, CLDN2, KRT72, MCF2, IAPP, POTEC, GC, SLC13A2, UGT2B4, HTR1A, EDDM3B, GSTM1, TDRD1, SLC45A2, KRT24, POU4F1, NKX2-2, FUT3, ARC, PAEP, TMPRSS11A, HOXB8, FGL1, SLC46A2, ZIC2, MARCHF11, COL2A1, PATE4, ADTRP, KCNJ5, SLC18A3, SLCO1B1, CLCA2, SMR3B, MAGEA1, ACSM1, SACK1A, RAD21L1, CST2, HOXB9, OR13G1, HBQ1, B3GNT6, SNAP25, SULT2A1, PDIA2, TRH, DYTN, SLC17A4, KCNS1, WNT9B, MMP26, CES5A, NLRP13, CYSLTR2, ONECUT2, PATE2, SLIT1, UGT1A3, KCNJ15, ADAM2, CCDC83, AMACR, KCNG3, NDRG4, FGB, PALM3, FAM167A, SLC28A3, CLPSL2, TMEM196, HOXB5, ITLN1, EPPIN, SLC16A12, SACK1C, NXPH2, H2BC14, FOXD1, PNLIP, SPINK13, OR51L1, ATOH1, ACSL6, PLAAT1, ATP8A2, ALB, SLC39A2, REG3G, THRSP, CRTAC1, CYP19A1, KRT73, KRT13, LIPF, SPINT3, ADCY8, POU3F3, FABP5, CLPSL1, ANKRD30A, SLCO1B3, CAPZA3, DEFB127, CDH16, HELT, MFSD2A, SP9, TRPM5, APOC3, CABS1, TNMD, ANGPTL3, LIPG, OR51A4, APCS, CDC20B, KCNJ16, KRT20, SPRR3, UGT2B7, ADAM18, DEFA5, PRR35, PHGR1, KCP, SEMG1

Column: 41598_2024_73361_MOESM6_ESM.xlsx-Sheet1-Unnamed_3
Genes (1023): MAPK15, HMGA2, CAVIN2, GAL, NLGN1, RAB23, MYOZ2, UGT2B4, LDB3, SLCO6A1, AKAP12, AGTR1, PRLHR, MSLN, ABRA, FXYD6, DAW1, C8orf88, KLF17, FGL2, RYR2, RNASEH2A, SPRR2D, SPANXB1, RDM1, TINAG, KRT75, SOX10, KCNJ3, CCDC80, CLIP3, MYLK, PMP2, FLNA, HEPHL1, C1orf105, RAET1L, MAPT, TUBA3C, BPIFB2, KLK3, SIM1, IGDCC3, CGB5, CALML5, GPC2, CLPSL2, MUSK, GGTLC3, TMEM252, TAGLN, ZNF556, BMP5, KCNA5, PAEP, IL6, SP8, GBX1, MAGEA9, NPAS4, CA9, GHRHR, ROR1, TRIM63, NGB, ONECUT1, ATP6V1B1, REG1A, SLC7A3, CSAG2, MSRB3, OGN, IQGAP3, SCARA5, FOXD1, S100A7A, TCF21, KRT77, EN2, MAGEA8, S100A7, NMRK2, PI16, ZIC2, KCNE4, KRT3, APOC3, CACNA1C, FGG, FOXP2, MTNR1B, GALNT15, FGF19, ENPP6, RSPO4, MMP13, MAGEA1, FGA, SCRG1, TFF2, CSAG3, CACNA1H, RAB9B, HAND2, SPRR2B, ADAMTS20, B3GNT4, CGB3, NKX2-1, PYGM, IGFL3, NKAPL, CENPVL3, ITGA7, IFNL1, APOA2, MUC16, METTL21C, PID1, CALD1, EPYC, CPNE6, PAGE2B, SDR9C7, DTNA, TNS1, OTX2, SMTN, ANGPTL5, ORM1, CCR3, PSORS1C2, TMEM213, SH2D5, SCN7A, GADD45B, IGFL2, GC, COX7A1, KRT34, ABCA8, SERPINA6, KLK4, POU4F1, DMBX1, XKR4, MAGEB17, C16orf89, FTHL17, ABI3BP, MMP11, AFF3, ADCYAP1R1, MMP27, HOXC12, RDH8, LRFN5, TBX4, MAP1B, CDH16, ACTBL2, C1QTNF7, OTOF, MAGEA10, LDLRAD2, TNXB, ADAMTS1, FOXA2, SLC6A19, CSAG1, CCL2, PDIA2, TRIML1, IRX4, OBP2A, ANGPTL1, MYOD1, CSTL1, SPANXC, TMEM82, NR4A2, LYVE1, HAS1, SPEG, KCND3, KRTAP19-1, SLC15A5, KY, IGF2BP3, SLC34A2, SLC2A2, WFDC12, FAM180B, CLPSL1, PTGS1, VIL1, PTX3, UGT2A3, CCDC27, H2AC21, CACNB2, GLDC, CFD, CHRDL1, GTSF1, CACNB4, POU3F3, LIPK, CGNL1, CILP, PLN, PNPLA3, CMA1, FGF4, XPNPEP2, OR8D1, SAGE1, GATA6, STUM, CRYGD, MYL9, LCN10, MAGEB1, AOX1, RNF150, CDH19, DSG1, PRR9, ADH1B, KREMEN2, CHRM2, FAM135B, TACR2, CH25H, MRGPRF, ADGRG4, DES, GABRA4, H2AC19, GFY, GUCA1C, ACTN2, FLNC, ABCG8, LHX5, RXRG, ADAMTS4, FXYD4, PSG9, SLC5A1, SCGB2A2, FOXF1, PSD, SLC10A4, NIBAN1, HMGCLL1, BPIFC, CTSV, NAA11, UNC13C, RTBDN, IL37, PYDC1, TPPP, MAGEC2, TRPC3, EGR1, INSL4, H3C8, FGF9, LGI1, MUC17, PALLD, RNF186, CDH3, ULBP1, CTSG, H3C10, KPLCE, MAGEB16, PDZK1, CT83, NTRK3, PHGR1, CT45A10, GAGE2A, IBSP, ZNF716, CST1, CST2, CABS1, OLIG3, H1-3, PSG6, MMRN1, MICU3, C19orf67, NFASC, FGF6, ACKR1, HSPB7, PNMA5, HDGFL1, FAIM2, GPR78, B4GALNT4, PRSS1, TNNI3, DMGDH, PRKN, NDNF, ENTREP1, LIMS2, CKMT2, LMOD1, ZIC1, GDF10, DCAF12L1, TRIM71, PDE1C, ADAMTSL3, TMEM74B, IL36RN, SSX1, IL13, KIF26B, GBX2, AOC3, UCP1, KRT16, LOC102724197, AHSG, C1QTNF9, HOXC8, SOX17, CHIT1, PAX6, POPDC2, NXPH1, CALB1, RANBP3L, GNAO1, CST6, CGB8, ERVV-2, SLC2A4, H2BC10, DGKB, TRIML2, GAGE12J, PAGE1, LCE1F, NBPF6, SYT13, EDDM3A, ESR1, MAS1L, SOHLH1, NRCAM, HMX1, MAGEA6, ZFP42, PRR5-ARHGAP8, LCE1A, GREM2, MAGEB2, NTMT2, KCNJ4, TBR1, ADAM2, PRDM6, DGKK, CATSPER1, H2BW2, SLCO1B1, SGCG, POPDC1, BEST2, DMRT2, FAM133A, CALHM3, MYRFL, IFNL3, P2RX1, KRTDAP, CYP26A1, CFAP251, IGFL1, ALPP, PNLIPRP3, MORN5, SORBS1, IL38, PGM5, AQP12A, ALB, BECN2, RAC3, ADAMTS8, GRP, GRIN3B, PDE1A, MIOX, PM20D1, H4C5, OSTN, IL36B, TMOD1, SLC1A6, MARCHF4, LIN28A, SGCA, EMX1, SFTPC, GRIN2D, PHYHIP, NEGR1, PAX1, PDE2A, PSG4, HIF3A, C5orf46, GUCA2A, MAGEA12, H2AC16, SLC22A31, ASB2, DLL3, H2BC18, LRRTM1, SVEP1, TPSG1, PRKAA2, ATP4A, MMP1, TBX10, DMD, CXCL10, LRRC15, JAM3, PRAC1, KISS1R, ROPN1, ITGB1BP2, TPM2, PPP4R3C, P2RY14, ASTL, GREB1L, PGR, TLX1, ARSF, TMEM278, KRT38, MNX1, IGF2BP1, TCHHL1, ECRG4, RERG, PLP1, HTR1B, EMP1, CNTN1, BLACAT1, MAGEA4, KRT33B, RBFOX3, ZNF560, NR4A3, NEXN, DOK6, SOX11, ADAM33, SLCO1B3, KRT9, FGF2, KRT37, PDZD4, TCN1, SLIT3, EPHA7, KRT81, RASL12, CYP2C9, KRT14, PTGFR, KIF12, GLP2R, ZNF280A, PDZRN4, HSD3B1, MYBPC1, PPP1R14A, KIAA0408, PDK4, RNF182, TMEM145, TTR, ADCY5, DUSP1, SBSPON, TENM2, PRR36, BARX1, EVA1A, FABP12, H2BC17, LIN28B, PSG5, FSD1, CYP1A2, NEFL, FBXL22, TEX13C, CSRNP1, C4orf54, LBP, MYCN, ATF3, DDX53, CPED1, KNG1, KLHDC7B, H2BC11, H2AC11, STRA8, FOXI3, SFRP5, CACNG4, PKDCC, VAX1, IGF2, ALPG, CSF3, H2AC12, DPT, CASQ2, RERGL, PSAPL1, CCDC198, SMPX, SIGLEC5, ASPA, ADGRB3, ACTG2, TRIM15, KLK8, WNT7A, OR8G5, H2AC8, H2AC13, H3C7, ZFPM2, FABP1, UGT2B10, GATA5, FAM107A, MAP1A, ZCCHC24, LHX9, SPRR1B, HRG, TGM1, H2AC4, ZNF728, KLK7, LPO, PCSK1N, SPDYC, CCDC69, HSPB8, LCT, SYNPO2, VCX, PIWIL3, HMX2, TAFA3, SMOC2, MTTP, H1-5, ARX, KCNMA1, APOH, SCN11A, KLHL41, ZNF722, PDX1, MMP9, PCOLCE2, HAVCR1, AMTN, AMBP, CNGA3, KCNMB1, CNN1, CHIA, LGR5, ATP12A, OTOP3, HPSE2, ESM1, IRAG1, ADCYAP1, SLC30A10, ZIC5, MYH2, CFL2, CCN2, LMOD3, KCNV1, VEGFD, SPRR2G, GABRR3, SERTM1, ZPLD1, FOXH1, LHX1, RGS2, LRRN4, RBM24, SHISA6, EN1, H2BC4, H3C2, NXPH2, GEM, ZEB1, SPRR2E, PRIMA1, PSG3, CMTM5, SERPINA10, TBX5, NOBOX, SRL, TMPRSS11F, PLPP4, MAGEA9B, LMX1B, LRRN4CL, PRELP, CD300LG, SLC28A2, ASB5, FERMT2, PRSS41, TEX19, GPRIN1, MAGEA3, OR7A5, MUC2, C11orf96, LMO3, MYH11, FABP7, ZNF114, RD3L, TRIM10, MAP3K20, GPR149, FGL1, KLK2, SLC5A5, KIF18B, SHISAL1, PRR20G, ELANE, MRGPRX3, ITIH5, LGALS7, SERPINA12, SHISA3, FBN2, RBP3, IFNK, MMP8, SCN2B, DIXDC1, KRT6B, GABRG2, MYOM1, TM4SF19, OLR1, PDZRN3, CAMK2A, APCS, PLEKHG4B, SULT1E1, LCN1, OR8A1, ANK2, H2BC8, S100A8, KLK12, CDX2, TAS2R38, GPIHBP1, ZBTB16, H3C3, ANKS1B, PTGIS, KRT79, THBS1, FCRLB, TMPRSS15, OR2B6, CHRM3, HOXC6, MYOC, RHAG, ZNF695, DMRT1, IGFL4, DCHS2, CFAP299, ADRB3, CYP1A1, ITPR1, LCN15, VIT, MAGEC1, VCX3A, NKX3-2, CFAP47, GPM6A, FGF10, NCAM1, TMEM191B, IL31RA, CLEC3B, C7, SORBS2, MAMDC2, PIP, HHIP, CLDN6, LRRC3B, MS4A8, SYNM, ITGA8, STON1-GTF2A1L, B4GALNT2, H2BC26, COX7B2, MYOCD, CIMAP1C, CPEB1, AMH, REEP1, LMX1A, KRT6C, HBEGF, SALL4, DCT, KANK2, PNMA6E, GHRH, MKX, MYT1, RGS22, PRDM13, KRT31, NLRP7, PRRG3, CST4, RAX, ANKRD34B, TMEM132C, SPRR5, ARHGAP20, DPPA2, CTNNA3, METTL24, GOLGA6L2, PSG1, GAST, RYR3, COL19A1, SPANXD, PI3, CDKN2A, H2BC9, PPP1R14D, SPRR2A, TAC3, PLCB4, KCNG1, SOX14, FOXG1, OR14L1, NR3C2, GALNT17, PPP1R12B, PLCD4, OR56A3, ACOX2, SERPINA1, TUBA3E, SVIL, CACNG1, SOBP, LGSN, DCAF4L2, LHB, RAI2, TCF24, LEMD1, RLBP1, SYNPR, ITLN1, GREP1, PDLIM3, SOST, TERT, SLC24A2, KLK5, PPP1R1A, NKX2-5, TMEM52B, PRSS56, KRTAP2-3, TPM1, PRKG1, GAGE1, LRRC2, SULT4A1, FOS, CYP4F8, ERVH48-1, PAMR1, ROS1, H2BC7, CATSPERQ, STAB2, CHRNA1, SORCS1, TMEM35A, GYS2, IGSF10, HOXB9, GSTA2, NOVA1, SGCD, CXCL5, MAOB, RHBG, H2BC3, NKX2-2, PRAME, DEFB126, ODAPH, AKAP6, SAA2, RNASE7, HOXC13, KLF2, C6orf15, ESX1, MT1H, GABRG1, PLAC9, SPRR4, MSI1, SLC25A25, SLC45A2, MUC21, KLK6, KPRP, HKDC1, GFRA1, CLDN9, BCHE, ZBBX, FOLR1, ECEL1, VSTM2A, AADACL4, PPP4R4, EPHB1, LBX1, MASP1, PCP4, NXPH4, BPIFA2, C20orf141, TCEAL2, SFRP1, CLEC3A, KRT83, COL14A1, ACACB, HSPB6, FSTL5, MYH3, MS4A15, ADGRD1, ZNF729, IGSF9B, LPP, VIPR2, SLURP1, ANGPTL7, CCN1, HOXC9, NR4A1, BHMT2, HOXC5, ZFP36, XAGE2, PSG8, SPARCL1, FOXL2, FHL1, KLF9, FSHR, TNNT1, DMRT3, FOSB, KCNK3, GPRASP1, RCAN2, DSC1, TENT5B, DMRTA2, RXFP2, ELAVL2, ACTL8, COL11A1, CPXM2, MMP20, C14orf180, NBEA, OTC, H3C11, CASP14, NT5DC3, CSRP1, DLX6, LONRF2, H2BC14, TMEM100, DNAJB5, ACTA2, HSD17B6, PRDM9, EPHA8, DDR2, CNGB1, SPRR2F, SERPINA4, KCNB1, RGS20, EPHA6, PRUNE2, CHAT, PANX3, GNAL, SPP1, F10, COL10A1, SERPINB7, CTAG2, OMD, LCN6, DCAF8L2, KLF14, PAGE2, ZG16, ATP1A2, NRXN1, EGR3, SLC22A11, DACT3, PRSS2, FGF3, MAGEA11, ADRA1D, A1CF, CST5, ACTC1, GNAT3, HMCN2, FAXDC2, C3orf70, TSHB, NXPH3, FILIP1, TACR3, FGB, TBX20, SMC1B, RBPMS2, AARD, PLA2G5, MYBL2, KIAA1210, NECAB1, KANK4, BEST3, HAND1, C7orf33, MYOM2, JPH2, MKRN3, COL2A1, NHERF4, H4C2, KLK10, HABP2, CRYAB, PCSK2, IL36G, H1-4, SLIT2, AQP12B, GNG7, ABCB5, CXCL11, HLF, MFAP4, SH3BGR, PLPPR4, KLHL40

Column: 41598_2024_73361_MOESM6_ESM.xlsx-Sheet1-Unnamed_4
Genes (895): H2AC25, NTS, OPN4, CSAG3, TRIM17, REG3G, HOXD10, LYPD1, TTC39A, MS4A10, CYP2W1, SLC9A3, ZNF385D, GINS1, KCNF1, HOXD9, NQO1, HAVCR1, RECQL4, LDLRAD1, ACP4, WNK4, RUMY1, SKA1, TCF19, IRX6, TNNC1, ATP4A, HOXC10, SSX5, KCNK9, OSR2, AFF2, DUOXA2, OLIG3, KCNH6, SFRP4, ECEL1, LKAAEAR1, SGO1, KCNC1, CEACAM7, CRHBP, CETP, SHOX2, ETV4, NWD2, DNER, UGT2B11, RPRML, LIX1, ARFGEF3, CBX2, NUDT10, SMIM31, CCNO, NOX4, SEPTIN14, ZNF676, LRRC55, EZHIP, PZP, CPA2, CERS1, HOXC8, DQX1, NDC80, RBP2, PKMYT1, HOXC9, RHO, CWH43, PNCK, PPP1R1B, PCDHB2, B4GALNT2, SULT1C3, ZNF560, ALX1, CLEC4M, RTKN2, NEB, BPIFB2, CDH12, SP8, GIP, GSDMC, KLK2, HOXA10, KLHL38, COX4I2, PLPPR4, PTF1A, DUOX2, UCHL1, E2F7, PAEP, ELFN2, AKR1B15, DRGX, SRRM3, ZNF728, ZNF679, DCC, MT1H, EPS8L3, HOXA13, FCN3, LY6H, CHGA, CXCL14, GFY, HOXB8, KLK4, CST1, SLC38A8, IGDCC4, H3C12, FUT2, FLNC, FOXJ1, GTSE1, TNNI3, CT83, CYP26A1, CHGB, ALDH3A1, HOXD13, FOXS1, MUC5B, BRINP3, SST, APELA, COL24A1, DEPDC1, COX7B2, IQGAP3, GMCL2, DLK1, UNC13A, B4GALNT1, UNC5D, PRSS2, RNF17, MRAP2, EPCIP, NEIL3, TRAIP, PRSS56, HOXD4, H3C8, EVX1, HTR2C, MYCN, FAM178B, SLC34A3, GPR158, MAP7D2, CA4, ADAMTS16, PVALB, CT45A1, STRIT1, GDF10, KIF23, BRDT, CEP55, GRIN2A, KRT20, GLP1R, RHOXF2B, H2AC13, HS6ST2, PNMA3, EPHA10, KIF14, PRND, OR51E1, H2AC16, H1-7, IGF2BP1, KIF15, H1-5, ZIM2, OR56A3, LGALS14, UHRF1, EPPK1, VIPR1, SLC22A6, KIF4A, CTSV, EMX1, POU2AF3, ZNF722, POPDC3, GTSF1, SOHLH2, IGDCC3, IGFALS, AFP, GRIA2, CPLX2, HOXD1, EBF2, C9orf57, COL11A1, MSI1, AURKB, DAND5, LHX3, HOXD3, SSX3, RUMY3, TRAM1L1, GPR119, GUCY2C, CLEC2L, SKA3, MUC15, TLX2, MDGA2, KCNG3, LUZP2, FABP6, RDH8, ZNF99, HTR3B, ISL2, SPINK1, C14orf180, ERC2, SLC22A11, BCAN, HTR1D, OR12D2, SFN, HMGA2, SPC25, DLX2, LRRC52, S100A12, MAGEB2, CSMD1, MPZ, SEZ6L2, RDM1, NKD1, CCL26, PTGES, FEZF1, AKR1B10, C19orf81, CCR3, FAM3B, MMP11, BNIP5, NKX2-2, CSN2, HOXB13, RRM2, DCAF12L2, ANLN, KRTAP5-5, SEPTIN3, MIOX, DIAPH3, TAFA4, DGKK, TEX11, UPK3A, COL2A1, PTH1R, DLX1, CACNA1I, TEX26, ADAMTS20, TEDDM1, IGF2BP3, C5orf46, ANGPTL6, MAFA, B4GALNT4, PRAMEF11, SCGB1D2, SPP1, IGF2, ST6GALNAC5, BPIFA2, BAIAP2L2, TLCD3B, PIMREG, ADRA1A, ERCC6L, REG1A, PERCC1, H4C5, PRDM9, SAPCD1, PLK1, AQP10, FDCSP, LYVE1, IBSP, KCNJ6, PRAME, AMBN, SH3GL3, MARCO, MAGEC1, TOP2A, TMEM278, VSIG1, MAGEA10, GABRE, SOSTDC1, HOXC6, PSCA, HOXC11, PRAMEF7, RD3L, CPA1, RFPL4B, ALPI, STRA8, DIO2, CENPE, SMIM32, SMR3A, KIF20A, CDH17, TEX13C, MXD3, LMO1, INHA, DIRAS3, FSTL5, H2BC26, HCN2, PCP4, TRIP13, GABRA2, RNF183, SCG2, CACNG1, MYH13, RIPPLY2, THBS4, MUC13, TMC5, WIF1, FATE1, PAGE5, CRYBA2, EGFL6, BPIFB6, ECM1, RETNLB, MAGEA6, PDIA2, MYH1, ALX3, STMND1, NPHS1, BMPER, TNNT1, CCBE1, RFLNA, C5orf58, UBE2U, H3C2, PRAMEF9, ADAMTS13, CKAP2L, GPC3, STRA6, DMBT1, FSTL4, KIF18A, NAT2, SIX2, MT3, RUMY4, FRRS1L, GNAZ, FAM133A, FPR2, RPL10L, PLVAP, TCF24, AQP8, SPMIP9, PHACTR3, ACKR5, CSMD2, LRAT, PHEX, COXFA4L2, LIFR, GLB1L3, DLX5, SLC7A11, GAGE1, NTF3, MATN3, ISM2, MYH4, CACNG4, NEK2, CDCA2, CTNNA2, COL22A1, SLC4A11, SMC1B, SLITRK6, TTK, MEP1A, DYNC1I1, DRP2, SNCG, NKX3-2, CD5L, CCDC185, ADRA2C, EEF1A2, RGS9BP, ISX, DMBX1, MYBPC1, BSND, B3GALT1, E2F2, TGIF2LX, BUB1B, PGC, IL17D, DRC10, CT45A10, PRAMEF15, CDCA3, GNG4, ZNF695, ZNF716, STRC, GRPR, STEAP1B, CSAG2, TIMD4, DTL, CPA6, EME1, ASPM, HTR3A, CCL25, MYH8, KRT12, PI15, PNMA5, FOXM1, DUSP9, MAGEB17, UBE2T, PRAMEF4, CASKIN1, CHP2, HHIPL2, CSAG1, MESP2, SLC30A3, AP1M2, TMC2, MAGEA1, RFPL1, SSX1, KISS1R, CA12, NTMT2, PAGE4, MTNR1B, NPFFR2, HAGHL, IL33R, ZNF723, CDT1, CREG2, DDX53, TFDP3, MYO1A, CHRM2, RFX6, RASGRF1, HHIP, CABYR, CYP1A2, AIRE, SPINK5, SIX1, TINAG, KLHL34, MCM10, RTL1, CLSPN, HES2, DYDC2, TLX1, MAPT, RTBDN, USH1G, SLC6A7, GAGE2A, ZNF492, GCM1, ZNF729, KIF5A, HMGCLL1, RNF224, HJURP, GHRHR, CST4, NXPH4, CEL, CPNE7, TRIM16, CXCL17, MMP12, NR0B1, DACH2, POU3F2, NTM, HDGFL1, VCX, LIN28B, NRCAM, SOX11, FIBCD1, ZIC4, CYP2C19, ANKFN1, APLN, OTX1, DKK1, PAGE1, APOF, CDH22, CDX2, CAMKV, KCNH5, LOXHD1, SMIM45, SHCBP1, STAB2, CDKN2A, MAGEA3, ASF1B, ASPHD1, DNASE1L3, C1QTNF3, MT1HL1, ODAM, PRC1, GPR35, SULT4A1, CDCA5, SLC22A31, CDH10, ALOX15B, LRRC26, CLVS2, HAPLN1, VCX3A, TPBGL, SAGE1, TP73, CFAP107, FER1L6, OR8G5, GAP43, MYBL2, ANO2, FBXW10, SLC22A12, SLC6A15, RAB3B, GAL, FBXW10B, BTNL8, ZNF280A, PLEKHG4B, DCAF4L2, SRARP, BCO2, CTHRC1, KASH5, UGT1A10, EXO1, SP6, CARD18, MAGEA8, SYT3, CHRNA3, CLEC1B, HOXC13, OTOP3, CDC20B, FBN3, PPP1R14D, DLL3, MAGEA11, ACTN2, TMEM178B, KIFC1, OR1F1, P2RX2, MYBPHL, CENPI, TRIM71, GRM4, XRCC2, GLDN, MKRN3, ERICH4, CCNE1, KIF2C, CDKN3, SLC30A8, MDK, GDF2, SPC24, FBXO43, SPARCL1, AGR2, TBX20, CCL23, HMMR, MAG, CCDC187, SPATC1L, KCP, PPP2R2C, SPINK4, RFX8, KCNC2, CDC25C, FGF4, DCAF8L1, CENPM, DKK4, C1QL4, COL6A6, CEACAM20, GNGT1, PCSK2, PEG10, NKX1-2, CHRND, CT55, PRAMEF8, GAST, DEFA3, OTOG, PCSK1N, MARCHF4, MAGEA12, SIX4, ZNF730, SI, TBX4, PTTG1, BMP10, AMHR2, GABRD, HIGD1B, PRDM7, NKX2-5, CDH8, REG3A, DHRS7C, RGSL1, RIBC2, PLXDC1, ROBO1, ARHGEF39, SYT10, NCAPG, BFSP2, CST2, BUB1, SMPX, NCAPH, ASIC1, SMKR1, SOX2, CFP, TEDC2, MT1F, SLC7A10, NAA11, C20orf204, PBK, WNT3A, HASPIN, CNTNAP4, E2F8, TMPRSS15, GRP, GABRA3, CDCA8, REG1B, KCNU1, ACTL8, MNX1, GABRR3, MAPK8IP2, LCN2, FCN2, CCNB1, UGT1A8, SLC6A14, MAGEC2, HAMP, UBD, DCAF8L2, GJA10, AKAP14, MAGEA4, E2F1, TESC, SEZ6, ZCCHC12, MCCD1, OR51E2, KIF18B, TEX19, COCH, NDST3, SLCO1C1, OIT3, FGF23, CBY2, MKI67, LEF1, ESM1, XKR3, EN1, MCIDAS, UBE2C, CYP19A1, ABCB5, EN2, DIRAS1, COL15A1, DEPDC1B, MISP, CRISP2, SCX, CNDP1, COMP, KCNE5, HS3ST4, PADI3, CSF3, RHBDL3, COL7A1, CACNA1E, SIM2, HRCT1, HMX3, S100P, C12orf56, CKMT1A, SAPCD2, KIRREL2, CALY, FOS, ACAN, TRIM54, ZIC5, CYP17A1, CDC20, TICRR, BRSK2, CDCA7, POLQ, SULT1C2, TSPY2, LUZP4, TMEM145, REEP2, PAX6, ORC1, SPOCK1, ZIC2, SOHLH1, GABRG2, UBL4B, INSRR, PDZK1IP1, PTH2R, TM4SF20, MELK, TRIM50, DLGAP5, CACNB4, CKMT1B, ZNF735, KCNN2, HOXA3, GABRQ, CDH9, NPPB, SLC22A8, SSTR5, FTHL17, PITX1, PPP4R3C, CTAG2, GSC, MYO18B, TUBA3C, DLX6, LHFPL4, CDC6, LGI3, COLEC10, PMFBP1, PITX2, VAX2, PNLIP, KLK3, CCNA2, RHOXF2, MAGEB1, HOXB9, CENPF, CELSR3, BMP7, ORC6, SLC2A5, DBH, PROK2, SPATA31D1, RSPO3, ANKRD33, OLFML2B, GABBR2, GPM6A, RAD54L, H2BC9, ADAMTS18, COL9A1, BANF2, BPIFA1, MAGEB6, TUBB4A, TDRD5, PIF1, TECRL, TYRP1, PAGE2B, PAGE2, C1QL1, TROAP, MCF2L2, DNAH12, CDH18, MTFR2, SSUH2, PRSS1, GCNT3, CENPA, NXF3, SLN, TERT, HOXD8, SLC6A3, CCNB2, CLPS, BIRC5, CDK1, GAD1, GBX2, MAGEB16, AADAT, SLCO6A1, XAGE5, UCN2, CDC45, HOXA11, SLC6A8, FOSB, HOXA6, EGF, GP2, NUF2, BPIFB4
